Paper: PMC3549789
Gene lists read by software from the paper's tables and supplementary files (Rummagene). Names were converted to human gene symbols, whatever the organism studied; row order is not kept.

Column: 1476-0711-11-26.nxml--HACCP_level
Caption: A total of **1**  Details of the S. aureus isolates obtained from Hawassa area, South EthiopiaCCP1CCP2CCP3CCP4CCP5
Genes (5): AGBL2 AGTPBP1 AGBL5 AGBL1 AGBL3
